Source: Rummagene, which extracts columns of genes from supplementary tables. Genes are given as human symbols even where the study used another organism, and not in the table's order.

Genes (24): AGMAT, BMAL1, CD19, CRH, FGF2, FKBP5, GRIN2C, HSD11B2, HTR1A, MAOA, MT1A, MT1X, MT2A, MT3, NFE2L2, OAZ2, ODC1, PAOX, PER3, PPARA, RBFOX3, SOX9, SRM, TERF1
Column: 41398_2022_Article_1918.nxml--Gene
Caption: ≤ 0.01, Q-value ≤ 0.1 (for 16 of the genes)) (Fig. 2 and Table **3**)  Significantly differentially expressed genes between MDD-S and MDD-NS in the DLPFC (p ≤ 0.05), corresponding q-value after FDR correction (q ≤ 0.1 are in bold), and fold change in MDD-S relative to MDD-NSSAT1_allMT3TERCHSD11B2FKBP5FGF2MAOAPAOXMT2ASAT1-002AGMATMT1AARNTLSOX9NFE2L2ODC1MT1XPPARACD19TERF1RBFOX3CRHPER3HTR1ASAT1-001GRIN2COAZ2SRM

Paper: PMC9010430
